Paper: PMC6510421
Source: Rummagene, which extracts columns of genes from supplementary tables. Genes are given as human symbols even where the study used another organism, and not in the table's order.

Column: pone.0216222.s001.doc-3-Closest_Gene
Caption: had a weaker association (by effect size) than the allele score (Table A in **S1 File**)  Supplemental Methods and Tables v2.File containing the Supplemental Online Methods (including cohort specific information) as well as the Supplemental Tables (A-E). Table A. Association between allele score (AS) and fibrinogen as well as rs1800790 (FGB -455G>A) and fibrinogen. Table contains association between AS and fibrinogen as well as the association between FGB variant rs1800790 with fibrinogen. Also given is the association between the AS and fibrinogen after rescaling (RS) the AS in each cohort so that a unit of 1 represented 50% of the range. This transformation allows the allele score associations to be more directly compared with those for rs1800790. Rs1800790 was unavailable in SHIP. The meta-analysis represents a fixed effects meta-analysis Table B. Comparison of allele score and rs1800790 as genetic instruments for CHD. Comparison of the allele score vs rs1800790 as a genetic instrument for CHD. 2SC = two-stage Cox (2SC) model; CI = 95% confidence interval; HR = Hazard Ratio; MR = Mendelian Randomization; OR = Odds Ratio; Q = Cochran’s Q; SE = standard error. Table C. Estimates of causal effect of fibrinogen on metabolic CHD risk factors. As body mass index was the coronary heart disease (CHD) trait with the most evidence for pleiotropic effects from our allele score we used 3 Mendelian Randomization (MR) methods from as implemented in MR-base (www.mrbase.org)[4]. MR-base uses published genome-wide association studies (GWAS) to perform 2-sample MR. For the genetic variant-fibrinogen associations we used the most recently published fibrinogen GWAS.[5] References and sample sizes for each of the CHD risk factor outcomes appear in the table. Only variants that were a part of the allele score were used in the MR analyses, with each GWAS having between 23 and 32 of the 38 variants represented. HOMA-IR = homeostatic model assessment insulin resistance; LDL = low-density lipoprotein, OR = odds ratio; SD = standard deviation; SE = standard error; SNP = single nucleotide polymorphism. Table D. Allele Score Variants. Variants which composed the allele score along with their availability in each cohort as well as selection from either the 1000 Genomes imputation GWAS by de Vries et al,[1] the meta-analysis by Sabater-Lleal et al,[2] or the rare and low-frequency variant meta-analysis by Huffman et al,[3] and the published direction of association. NA indicates that the variant was not available. All variants were available for all discovery cohorts by design, thus only the replication cohorts (MESA, WGHS, LURIC, and SHIP) are listed where one or more variants may have been missing. Closest Gene = gene annotation based on location within a gene or the closest gene for intergenic variants; Locus = genomic location; Published Direction of Association = direction of association for the variant in the given study; Study = published study variant was taken from [...]
Genes (32): HDLBP, IFT122, PLEC, CD300LF, SPPL2A, LEPR, COLEC11, FGB, CAPN3, NLRP3, GIMAP4, ACTN1, MS4A6A, IL1R1, GADD45G, ZFP36L1, DIP2B, HGFAC, JMJD1C, TTC17, PKD1L3, SHANK3, HNF4A, FGG, RAB5C, PSMG1, CHD9, PDIA5, CPS1, FARP2, IL38, LHFPL4
